Paper: PMC9830772
Gene lists read by software from the paper's tables and supplementary files (Rummagene). Names were converted to human gene symbols, whatever the organism studied; row order is not kept.

Column: 12902_2022_Article_1234.nxml--Gene; 12902_2022_1234_MOESM1_ESM.xlsx-Sheet1-Supplementary_File_1_Genotype_and_allele_frequencies_of_polymorphisms_genetic_variants_in_NAFLD_subjects; 12902_2022_1234_MOESM2_ESM.xlsx-Sheet1-Supplementary_File_2_Genotype_and_allele_frequencies_of_polymorphisms_genetic_variants_in_NAFLD_subjects_stratified_by_BMI
Caption: based on positive reports of NAFLD or obesity from previous genome-wide association studies (GWAS) [**1**]  The 12 SNPs in the five genes evaluated in this cohort studyFTOTFAP2BTBC1D1GCKRKCNJ11
Genes (5): FTO, GCKR, KCNJ11, TBC1D1, TFAP2B
